Gene lists read by software from the paper's tables and supplementary files (Rummagene). Names were converted to human gene symbols, whatever the organism studied; row order is not kept.

Genes (195): ARV1 TBX2 SFMBT1 INA SOX2 CUL1 TNK1 NR6A1 CASZ1 C10orf88 CPNE2 RHBDD1 TNFRSF10B UPF1 CPNE1 NHSL3 CLPX MAML2 RAC1 CELSR2 EEF1A2 IRX5 CLASRP DAZAP1 POU3F4 CDC34 FBXL18 ELMOD2 NRG3 PARD6B PPP3CA CLIP2 PAXBP1 ATPAF1 GALNT17 ZNF286A ILKAP TMCO1 TNFRSF1A PIK3R3 GPR15 MYL10 SVIL GATB DHRS3 ZNF517 TIGD6 CD22 ATOSA SRD5A2 SULT1C2 THBD PPP1R9A TCP1 CCNE1 TMEM205 GALNT6 CCDC171 RAC3 CLDN3 ITPKC WBP4 LMO4 DSC3 MRPS14 GOLT1B ZBTB26 SAMD12 FLNC MDGA1 DIO3 SH3BP2 MORC1 MSRA DIRAS3 PLAA CLDN10 ARL2BP ELF3 TWF2 PRPSAP1 ADAMTS20 BRD3 SH3GL1 NUDT12 OR5V1 CSRP2 NKX2-8 PEX5L USP20 PLEKHA8 ARHGEF10 PDCL3 SMARCA4 MCL1 SLC39A8 ABCB10 GOLGA4 CCDC183 RAP2A ISCA1 ZFYVE16 ZNF397 RELB FRAS1 FAAP100 STT3A SIRAL2 MITF PDZD4 TIAM1 EPHA10 MBD3 RNF32 MED14 MMADHC HNRNPLL IKBKE IGSF9 FGF9 UBXN2A TMEM60 H4C8 HMG20B CABLES1 OXT RBM12B COL26A1 TRIM25 AGAP3 SNAI2 TMEM64 CYTH1 UBE2F PITX3 ZBTB9 SCAF4 OR2S2 ZNF792 NAA40 ERCC5 VIPR2 DDI2 POFUT4 CCR9 C1QBP ABCC4 ANP32A PHF20L1 BMF KNL1 TIPARP NRXN1 TOPORS MCOLN1 RAB27B SLC4A10 TBL1XR1 SKI AP5S1 EFNA1 CC2D1B CCNL2 OR2T11 HTRA1 SORL1 COX20 NIN AP2A1 EPHX4 DBX2 RHOBTB2 MTHFD1 KMT5B LCE2A ZNF229 SGPP2 RADX ZNF319 UQCRQ TCTN3 PDYN BARHL1 LETM2 WDSUB1 MYO1A ACBD3 EXOC3L2 HOXD11 OR1K1 ETNK2 ZNF221 SLC1A2 ARAP3 POU3F1
Column: pone.0006589.s009.xls-Sheet1-Unnamed_5
Caption: only 19 (9.1%) also mapped to the 1532 AR promoter regions in LNCaP cells (**Table S9**)  Comparison of AR binding regions of PC3-AR cells and LNCaP cells within 1.5 kb of TSS sites.(0.05 MB XLS)  Click here for additional data file

Paper: PMC2720376
